Paper: PMC5557780
Source: Rummagene, which extracts columns of genes from supplementary tables. Genes are given as human symbols even where the study used another organism, and not in the table's order.

Column: Table_1.docx-0-Cytokines_and_chemokines_by_CBA_in_serum
Caption: Click here for additional data file
Genes (5): IL6, IL5, IL10, CCL2, CXCL10
